Paper: PMC6731276
Source: Rummagene, which extracts columns of genes from supplementary tables. Genes are given as human symbols even where the study used another organism, and not in the table's order.

Column: 42003_2019_572_MOESM3_ESM.xlsx-Supplementary_Data_1A-Unnamed_1
Caption: fold change (see Methods), which defined carboplatin–paclitaxel response differential gene expression signature (Supplementary Data **1A**)  Supplementary Data 1
Genes (734): SWAP70, RFC5, SPC25, ALDH1A1, ZRANB3, CSNK1A1, TRIM3, UGDH, ANKRD12, LTBP3, DCAF10, MEGF8, UPF1, PCDH19, EIF3A, SSC5D, ADD1, SULF1, HMBS, FKBP11, METTL5, NISCH, PARP2, ARID5B, BTNL9, CREB3L1, CORO2B, ZNF574, CDC7, MYBL2, GLOD4, SNRK, GATC, CENPI, PRRT4, AKR1C2, C1orf122, ZUP1, APLP2, MRPL38, AQP12B, CTAGE1, ISOC2, EIF2AK4, ACAT2, GINS2, CRY2, GIGYF2, ALDH7A1, CHMP1A, C5orf22, CDC45, ZFP36L1, CENPA, PCLAF, RPS19BP1, MRPS33, KYAT1, SLC16A12, RPL39L, AFF4, PARVA, STING1, CHAF1B, CDK5, ASF1B, PCDHB4, CCL14, EPHA4, SHC3, TSC2, FHIP1B, AURKB, ANKHD1-EIF4EBP3, AIF1L, USP9X, ZNF780A, C17orf75, SH3BP1, RAB12, SLC28A1, NPC2, RBM4, NAA38, RNF220, MARF1, NBPF14, OSBPL5, MTRF1, NARS2, MRPS23, GARNL3, PCMTD1, PIGU, MED26, BRD3, RB1CC1, HSD3B2, TROAP, NAT9, NEK2, INSIG1, EFNB2, DUSP7, KLHL21, TRIP13, CCDC150, GOLGA5, CENPP, EIPR1, TAF1L, UBP1, HM13, PEBP4, ATP6V1F, RYBP, PMEPA1, AQP1, ADAMDEC1, PSMA7, LRRC55, CSNK1E, FOXP1, WDR82, FAM120C, QPRT, RFC3, SNX11, MTA3, SELENOI, GOSR2, VAMP5, GPD1, DTNBP1, MRPL12, MOB2, USP35, SLC7A10, NCAPH2, TMEM14A, PCYOX1, HIVEP3, PREB, GINS3, NDUFB2, RRP7A, ZBTB40, XPC, ETFA, HROB, RUMY4, RNASEH2A, ZBTB44, CDC6, DNA2, ECT2, ASRGL1, HAMP, PSMD7, ANO5, ALAS2, CDK15, CHCHD3, C5orf34, ZDHHC3, PSMB1, PSMC3IP, PHYH, MCM10, STARD3NL, ZNF517, ABCB8, RFX1, PDE1C, ZNF695, CCND2, COQ10B, PDHA1, PAAF1, PNPLA2, TRIM13, TEDC2, AMBRA1, FLNB, DUOXA2, DLC1, ZNF296, TMEM43, ESPL1, MIA2, SMARCC1, CCNF, CA4, RABL3, VPS26C, RUMY2, HEMK1, ASL, ELOVL5, PDCD10, TMF1, PRC1, GINS1, NIBAN1, MGLL, FEM1A, RPF2, DUSP6, OVCA2, MTX3, KDM3B, HINT2, FBXO9, ESCO2, ZNF623, CDC25C, NKX3-1, PHF2, FAM193A, BFSP1, RBM5, METTL2A, PABPC3, MRPL2, RAD51C, NSUN3, TPST1, SPRY4, HGSNAT, ATN1, GATAD2A, EP400, DUS4L, NCAPH, MAD2L1BP, RNF38, AURKA, RINT1, SLC38A6, MAPRE1, WDR89, ZNF680, RBM6, TMEM182, ZNF621, OIP5, POLE2, PSRC1, POGK, DUOX1, DEAF1, RRM2, ZNF224, HEXA, CDKN1C, ATP2B4, RAB39B, MAML1, GYS1, NLRP7, ERG, SETD2, CREB1, FOXD4, PPCDC, DCUN1D4, ANKRD50, YARS1, MAN1B1, H2AC11, RAE1, HOXD1, GTSE1, HCFC2, EED, PCNA, GPR155, PURA, MEST, CDCA8, APOB, MRPL58, SNED1, POLD4, AKT2, SAP30L, YTHDC2, CDCA3, PSMB6, RAD51, AGBL5, TIPIN, KIF21A, RETSAT, ZNF638, FEM1C, TOP2A, BLM, PCDHB16, MASTL, ME1, RALBP1, SH3PXD2A, C4orf33, SNRNP25, TDP2, BHLHE40, MAP6D1, CTDSP2, HIRIP3, PRRC1, ARNT2, CSNK2B, SPEN, AGRN, MNS1, SHARPIN, TMEM106C, POLQ, NUSAP1, ATAD2, FANCA, BAP1, PHF21A, TAL1, IMPG2, CSTF1, MAST4, PSMA2, PLEKHB2, SETD5, MRPL18, DBNL, SKA1, LIAS, PARP3, CEP68, RHEB, TMEM164, PRRX2, VPS33A, RNASEH1, SLC25A23, KIAA0408, DSTYK, ATG4A, SLC12A4, C8orf34, IFRD2, E2F6, EIF4A3, DDX3X, PDCD2, E2F2, SASS6, AGAP3, ZNF385D, SUV39H1, TNFAIP8, MCM6, SCAMP4, CCDC39, SLC31A1, WIF1, PABPC1, DCUN1D1, DPEP3, MRPS7, HASPIN, PEX3, SDSL, PSMB4, RANBP3, SMPD2, CCDC28A, WDR6, NUP62CL, SLC25A11, EZH2, RAD54L2, LAMB2, SNX25, TTC32, GCH1, ZBTB4, SLC26A7, PIF1, ARMC5, DNAJB9, NFIA, MS4A14, MPRIP, TXNRD1, CCDC198, FKBPL, DGLUCY, MKNK2, MACF1, RFC4, MRPS18A, CNOT9, TFPI, UBE2T, ST3GAL3, ZNF654, JMY, TBC1D17, RLN1, PSMC2, NR1D2, SGO2, HS6ST2, AOC3, BET1L, ZNF584, RGMB, PIKFYVE, ADH1B, ZNF547, HAPLN4, TBC1D7, ATG3, MMP23B, NADK, DSEL, IFT140, LRRC39, IGHMBP2, IRS1, LTC4S, ZNF696, IFITM2, MGMT, DCTPP1, KIAA1143, CENPL, RSRC1, MAPK12, DGCR8, ISM1, FBXO5, LSM14A, EXO1, DRC12, HPSE2, MACROD1, NBPF10, GUSB, NDUFAF3, CHD1, TNS1, CYBRD1, NIT2, CENPM, HAUS8, PCDHGA6, PGAM5, GUCA1A, KLHL36, ARHGAP28, APC, SIX5, NOTCH2, NAGK, MANBAL, KIR2DL4, SNX33, FANCI, CLPB, GPX2, TBC1D25, CMTM7, NME1, BUB1, PDIA4, IFT54, GTPBP2, SPRYD4, ACOT13, STEEP1, MED15, MAPKAPK2, PKD2L1, RPS6KA3, TRPM2, MVD, MMADHC, MRPS30, PCDHGB3, WDTC1, SLC35H1, GMNN, COG6, TUBD1, BHLHA15, GALNT10, C2CD4A, SHISA4, CLEC5A, CSF2, FAM162A, ALMS1, CEP43, TIGD6, RPS6KB2, RBM12B, GCK, EME1, APOC1, ASMTL, IFFO2, RS1, NSD1, MAP3K6, DPYSL2, CERT1, SCO2, DCP2, ARHGAP11A, BUB1B, OGA, ZSWIM4, OTUD5, GLA, KIFC1, GNAQ, TTC3, DYNLRB1, ZNF784, RO60, MFN1, RAD54B, R3HDM1, GFM1, ARFGAP2, MAP4, MYBPH, DONSON, CAPS2, SNRPC, PKD1, RDM1, TRAIP, PPP1R13L, SIRT3, NDUFA6, CUBN, TGFBR3, GNL3L, ACBD5, DUOX2, CXXC4, CENPO, BTNL8, PTK2, RPA3, RCE1, MIB2, DBF4, CHRAC1, DIPK2A, RBM15B, CIC, AFF3, WDR76, PLCD4, USP7, NOMO2, ZNF805, RUFY1, CHD2, ZNF155, MAP1S, EIF5A2, SENP1, CD1A, CROCC, NEK9, TMEM115, ATAD5, EPN1, DENND5A, ZNF160, PRPS1, ANAPC11, NEU1, SLC11A1, TFB1M, UBA1, IP6K1, MLX, TESMIN, EIF4EBP2, PAK1IP1, RNF121, ZFP57, MMP12, ANKS6, DSCC1, STAMBP, CHCHD6, RNF175, IL2RB, RTF1, CYP11A1, USP27X, RRAS2, CACNA1I, DMXL1, PARL, DNAJA3, NUDT1, SEC31A, PRIM1, ACOT6, ANAPC5, ZSCAN22, TANC2, MRPL49, MRPL11, RACGAP1, GYG1, RAD54L, COQ3, BTAF1, GALNS, NRBP2, NCOA5, GCA, S1PR2, EAF2, E2F1, AKAP11, RNF13, TMEM126B, VMA12, CACNA1G, IKBKB, TTC5, FIS1, SKP2, TMEM45B, XRCC2, NDUFS8, ATP5PD, CENPN, ADAMTS9, ZWINT, ACVR2B, ZMAT5, TNC, MRPS22, PALMD, KLHL31, PPFIA3, NIPBL, RAF1, SLC25A17, NCAPG, NUP37, ALOX15B, VAPB, HS3ST2, PPP1R15A, SKI, SNTB2, LRRC8E, STIL, SPIRE1, NFYC, PIMREG, ST3GAL1, QRICH1, CCNE2, DBF4B, PEX7, ANXA7, CHCHD4, PHRF1, NR2C2, USP47, TACO1, CHLSN, WWC3, SUPT5H, PGR, DSN1, RNFT1, JMJD1C, SYNGR4, PAWR, SPC24, GPS1, FIRRM, HAT1, WNT7B, LYPD3, RLIM, MICAL2, SRRM2, CREBBP, RNF114, CCDC9B, CD207, SPRED2, ZNF273, LIPI, TOP6BL, ERGIC1, RBMS2, CENPW, SLC35E3, ATP6V0D1, PSMC4, VMA22, CCDC134, MAP2K6, DNAJC22, PBRM1, FBXW2, FCGBP, USP24, USP19, CAPNS1, SPPL2A, PABPC4, KIAA0319, DLX6, USP34, GEN1, NDUFS1, ZNF234, MRPS14, TBC1D19
